Paper: PMC4668207
Source: Rummagene, which extracts columns of genes from supplementary tables. Genes are given as human symbols even where the study used another organism, and not in the table's order.

Column: v1.xml-Table_1-Gene_Symbol
Genes (17): ADCY9, ECSIT, FOS, GNA13, GNAI1, GNAI2, GNAI3, GNAQ, GNB3, GNB4, IRAK1, JUN, MAPK12, MAPK14, PRKAG1, TOLLIP, TRAF6
